Paper: PMC10123753
Gene lists read by software from the paper's tables and supplementary files (Rummagene). Names were converted to human gene symbols, whatever the organism studied; row order is not kept.

Column: biomimetics-08-00165.nxml--Function
Caption: operating system Microsoft Windows 11. The results of the test function are shown in **Table 4**  Test results of CEC functionsF1FASCAAFSACSACM-CSAF2F3F4F5F6F7F8F9F10
Genes (8): F7 ATP5PF F8 F5 F10 F2 F9 F3
